Paper: PMC10626455
Source: Rummagene, which extracts columns of genes from supplementary tables. Genes are given as human symbols even where the study used another organism, and not in the table's order.

Column: fncel-17-1163764.nxml--Unnamed_1
Caption: difference was found between SZ and healthy controls for other Th1 and Th2 cytokines (**Table 2**)  Concentration of Th subtype cytokines and glia phenotype markers in the plasma (pg/ml)IL-2IFN-γTNF-αIL-4IL-6IL-10IL-17 (F)IL-1βS100BBDNF
Genes (6): IL6 S100B IL4 BDNF IL10 IL2
